Paper: PMC3295668
Gene lists read by software from the paper's tables and supplementary files (Rummagene). Names were converted to human gene symbols, whatever the organism studied; row order is not kept.

Column: 1476-511X-11-22.nxml--Gene
Caption: reference sequence for the mRNAs, the housekeeping gene control (GAPDH) is shown in Table **3**  Information of gene primers used for RT-PCRARNT2CPT1bEGLN2EPAS1GLUT4HIF-1αHIF-3αPDK4PPARαUCP2GAPDH
Genes (7): ARNT2, EGLN2, EPAS1, GAPDH, PDK4, SLC2A4, UCP2
